Paper: PMC9599126
Source: Rummagene, which extracts columns of genes from supplementary tables. Genes are given as human symbols even where the study used another organism, and not in the table's order.

Column: biomolecules-12-01347.nxml--DEG
Caption: previously identified using Cuffdiff2. Among the 39 down-regulated DEGs, 11 SASP genes were identified (**Table 1**)  SASP genes identified as differentially expressed genes (DEGs) by DSEq2. The SASP genes with a blue shade were also identified using the Cuffdiff2 method in our original paper [25]. The p-value was calculated based on fold change using a Wald test. The BH method was used to control the false discovery ratep-ValueCXCL1CXCL6CCL7CCL2IL6CSF3CTSKCXCL5IL1BCXCL3IL8
Genes (11): CCL2 CTSK IL1B CXCL8 CSF3 CXCL1 CCL7 IL6 CXCL6 CXCL5 CXCL3
